Paper: PMC183867
Gene lists read by software from the paper's tables and supplementary files (Rummagene). Names were converted to human gene symbols, whatever the organism studied; row order is not kept.

Column: 1471-2164-4-31.nxml--LocusLink_symbol
Caption: The top ten prostate-specific genes are listed in Table **4**  Top ten prostate-specific genes identified by integrated PEM scores from Gene Expression Atlas, SAGEmap and TissueInfoMSMBACPPKLK3MYH11TPM2FLNATAGLNAMD1MYL9RDH11
Genes (10): KLK3, RDH11, TPM2, TAGLN, FLNA, AMD1, MSMB, ACP3, MYL9, MYH11
